Paper: PMC9355870
Source: Rummagene, which extracts columns of genes from supplementary tables. Genes are given as human symbols even where the study used another organism, and not in the table's order.

Column: 41388_2022_2400_MOESM5_ESM.xlsx-sgRNAs-Gene
Caption: genome editing was confirmed using Sanger sequencing of PCR amplicons (primers see Supplementary Table **4**)  Supplementary Table 4
Genes (14): EXT1 NPC1 LDLR ACACA VPS35L FAR1 ARL5A YAP1 NPC2 SLC35B2 EGFR SNX13 MTHFD1 CLEC16A
